Paper: PMC5448649
Source: Rummagene, which extracts columns of genes from supplementary tables. Genes are given as human symbols even where the study used another organism, and not in the table's order.

Column: CAS-108-838-s001.xlsx-Sheet1-Table_S1_Peptide_candidates_used_for_personalized_peptide_vaccination
Caption: G (IgG) responses to at least two of the 31 different candidate peptides (Table **S1**)  Table S1. Peptide candidates used for personalized peptide vaccination  Click here for additional data file
Genes (9): ABCC3 DSE EGFR EZH2 FOLH1 HNRNPL NELFA SART3 UBE2V1
